Paper: PMC4215961
Source: Rummagene, which extracts columns of genes from supplementary tables. Genes are given as human symbols even where the study used another organism, and not in the table's order.

Column: kjpathol-48-5-361.nxml--Antibody
Caption: cases, usually in an attempt to rule out other tumors in the differential diagnosis (**Table 1**)  Immunohistochemical staining results of alveolar soft part sarcoma of the uterine cervixTFE3MyoD1MyoglobinSMADesminNSES-100CK8/18VTHMB45CD34
Genes (6): CD34, ENO2, PMEL, SMN1, TFE3, UBN1
